Source: Rummagene, which extracts columns of genes from supplementary tables. Genes are given as human symbols even where the study used another organism, and not in the table's order.

Genes (8): C3 C6 C4A C9 C5 C2 C7 C12orf57
Column: 13040_2024_413_MOESM5_ESM.csv--community

Genes (7): C6 C9 C12orf57 C5 C7 C3 C2
Column: 13040_2024_413_MOESM6_ESM.tsv--community

Paper: PMC11681696
